Paper: PMC11166369
Gene lists read by software from the paper's tables and supplementary files (Rummagene). Names were converted to human gene symbols, whatever the organism studied; row order is not kept.

Column: ACEL-23-e14136-s001.docx-1-Target
Genes (25): APLN C9 CUBN DEFB103B DKK3 EDDM3A FBXL4 FUT9 GDF2 GP5 GRIA4 LCMT1 LIPN NID2 NPTXR PPBP RBBP6 SCG3 SEZ6L SKIL TBXAS1 TIGIT TPSB2 UTS2B VDR

Column: ACEL-23-e14136-s001.docx-2-Target
Genes (22): C1RL CD14 CD209 CILP2 EGFR EHMT2 FGF9 GDF15 HAVCR1 LRIG3 MMP12 MYL6B NCAN NELL1 NOTUM NPTXR OMG PTK7 S100A12 SEZ6L TNFRSF11B UBE2S

Column: ACEL-23-e14136-s001.docx-3-Target
Genes (45): ATL2 C1RL CBLN4 CD209 CILP CILP2 CNDP1 CNPY3 CNTD1 EFEMP1 EGFR EHMT2 FGF9 FSTL3 GDF15 GLIPR2 HAVCR1 HDGF HTRA1 IL6R LRIG3 MMP12 MMP7 MXRA8 MYL6B NCAN NDST1 NELL1 NPPB NPTXR NRP1 PLA2G2A PSIP1 RARRES2 ROR2 RPN1 S100A12 SCARF1 SCG3 SET STX12 STX8 SUMO2 SVEP1 THBS2
